Gene lists read by software from the paper's tables and supplementary files (Rummagene). Names were converted to human gene symbols, whatever the organism studied; row order is not kept.

Genes (7): CCL18, GAPDH, IL10, MMP10, MMP9, MRC1, VEGFA
Column: ott-13-3375.nxml--Gene
Caption: were compared and analyzed using the 2−ΔΔCt method. All primer sequences are listed in **Table 1**  qRT-PCR Primers Used in This PaperVEGFAMMP9MMP10CD206IL-10CCL18GAPDH

Paper: PMC7188074
